Paper: PMC12398403
Source: Rummagene, which extracts columns of genes from supplementary tables. Genes are given as human symbols even where the study used another organism, and not in the table's order.

Column: v1.xml-Table_1--Gene_s
Genes (21): ATM, POLD1, MLH1, APC, BRIP1, MSH6, MYBPC3, MSH2, BRCA2, BARD1, MUTYH, MYH7, RAD51C, NTHL1, TNNT2, TNNI3, RAD51D, POLE, BRCA1, PALB2, CHEK2

Column: v1.xml-Table_2_--Gene
Genes (31): TP53, APC, DES, PKP2, LDLR, MSH6, BRCA2, CFTR, TTN, ENG, SMAD4, MUTYH, DSG2, PTEN, MLH1, MSH2, MYBPC3, TNNI3, GAA, BRCA1, FBN1, DSC2, RYR1, DSP, POLD1, VHL, MYH7, POLE, PALB2, HNF1A, NTHL1
